Paper: PMC5669002
Gene lists read by software from the paper's tables and supplementary files (Rummagene). Names were converted to human gene symbols, whatever the organism studied; row order is not kept.

Column: 13104_2017_Article_2880.nxml--Marker
Caption: The hAECs purity achieved by this protocol was at least 95.**4**  Determination of markers of hAECs by flow cytometryPan cytokeratinCD73SSEA-4CD133CD90CD105CD34CD45CD9CD38HLA-DRIntegrin-β2 (CD29)Hyaluronic acid receptor (CD44)CD56CD14CD3CD4CD8
Genes (11): CD8A, NCAM1, CD9, NT5E, PROM1, CD4, CD14, CD38, PTPRC, THY1, CD34
